Paper: PMC11102480
Gene lists read by software from the paper's tables and supplementary files (Rummagene). Names were converted to human gene symbols, whatever the organism studied; row order is not kept.

Column: 41420_2024_2025_MOESM2_ESM.docx-0-Target
Genes (6): STAT3, IPO5, CD274, TM4SF1, NUP43, GAPDH
